Paper: PMC11258354
Gene lists read by software from the paper's tables and supplementary files (Rummagene). Names were converted to human gene symbols, whatever the organism studied; row order is not kept.

Column: 41467_2024_50309_MOESM10_ESM.xlsx-Catalog-Unnamed_19
Genes (76): SHH, EMC2, STK39, NEDD9, CDC42BPA, SMIM38, TMEM106B, AFG1L, RCBTB1, FAAP100, RRP1B, DSTYK, STAT2, SYNDIG1L, TRIOBP, KPNA2, ATXN10, DPEP3, ALKAL2, B4GALNT2, HORMAD2, KANSL1, PROX2, FCF1, TYR, CFHR1, KATNA1, BPTF, SCMH1, HAUS4, VWDE, MRPS21, FGFR2, RP1L1, DTL, KLHL29, WNT7B, PRMT5, PRAG1, MFRP, ARHGAP27, XKR6, PLEKHA1, PNPT1, SLC6A13, NSF, TSC22D4, PCBP3, LRIT2, C14orf39, ANO1, CCRL2, LTBP2, RBBP5, GRM5, AJUBA, ESRP2, FOXO3, CARD10, TTC33, TNKS, PHIP, C16orf86, FAM167A, DEFB135, ARHGAP12, PPP1R3B, CIART, PPM1A, RSPO2, BOD1, ASCC2, EIF5, RASGRF1, DYNC1I2, RGR

Column: 41467_2024_50309_MOESM10_ESM.xlsx-Catalog-Unnamed_20
Genes (74): DPEP2, GNGT2, YLPM1, NOX4, CDC42EP1, COL6A1, AREL1, CLVS1, MYEOV, SLC25A12, CUX2, ARHGAP27, TMEM74, PLA2G15, PRPF3, RARB, GFOD2, KDM5A, ARL17B, NPC2, LATS1, DLST, AJUBA, C17orf58, ASIP, MRPS21, H1-0, C14orf39, FADD, EIF3E, RGR, APOF, ARMS2, TSPAN11, NYAP1, C14orf93, PPP2R5A, XKR6, PBLD, TYRP1, GSTM4, USP2, IRAK1BP1, FOXO3, VWDE, ATAD2B, WNT7B, ARL11, TMCC2, HMGN3, HAUS4, TYR, BLK, MFHAS1, PDXK, SH3YL1, TMEM106B, DSTYK, CFHR4, EFEMP1, CTNNB1, OCA2, SIK1, GJD2, MTMR3, NPLOC4, COBL, DCAF5, SLC24A4, TNKS, HNRNPA1L3, FOXO6, TMEM161B, DYNLRB2

Column: 41467_2024_50309_MOESM10_ESM.xlsx-Catalog-Unnamed_21
Genes (175): SLC6A20, SLC25A16, TMEM106B, WNT2B, DLST, RCBTB1, MRTFA, RPGRIP1, RALY, LRCH1, ST7L, SNAP91, SNRPF, TET1, PSMA5, WDR72, SCAMP2, RASGRF1, PPM1E, FRMPD2, HORMAD2, ZNF19, KANSL1, FAM228B, PROX2, SH2D3C, MYPN, COQ8A, LIN52, HTRA1, BLK, RARB, C17orf58, XKR6, RSPH14, METAP1D, SLC25A12, NPLOC4, SKA2, GALNT16, NUP43, PCBP3, FOXP4, PPP2R5A, GCNT3, C14orf39, CDC42BPA, RAD51B, PLEKHA1, PLEKHA7, UBXN2A, LUZP1, TYR, PILRA, DCDC1, MFSD2B, HNRNPC, ATAD2B, ABHD6, DSTYK, BAHCC1, HEATR4, STRIP1, SOX5, SH3YL1, POLG, WNT7B, AREL1, ELP4, BCAS3, STK39, CFH, PAX6, CAPZA1, SACM1L, APH1B, LRP2, TSPAN10, YLPM1, RORB, MEF2C, INVS, TMEM161B, SLC12A4, TULP1, PLA2G15, PDE3A, LATS1, COL4A4, MAP4, DSCAML1, CPLX4, VANGL1, ERI1, RPS6KL1, LAMA2, EFEMP1, DST, TSC22D2, ADAMTS8, CTNNB1, ACP1, CDHR1, GRM5, BPTF, RGR, C1orf54, FCF1, OSM, LTBP2, PDE6G, PLCB1, DCAF5, KPNA2, CARMIL2, MOV10, SMARCC1, ABI3, HGS, NUMB, RDH5, LRP11, GLCCI1, TARS2, CNTN2, MTMR3, PBLD, KCNT2, CHSY1, LRIT2, HNRNPA1L3, FOXO3, TRIOBP, ABHD2, TNS1, RREB1, CDCP1, PRSS56, KLHL29, TRIM29, LRCH4, TTC28, MTHFD1L, ARMS2, GNGT2, ESRP2, AHCYL1, ALKAL2, WNT4, EXD2, ABLIM3, PDZD2, NFATC3, ARHGAP32, ARHGAP22, GRB10, COL4A2, CTSC, MEAK7, NCKAP5, TNKS, CARD10, RBM23, GMDS, STXBP1, ATOH7, DPEP3, IMMP1L, ATOH8, RAX2, LRRC4C, FLT1, CHEK2, STOX2, HIVEP3
